Gene lists read by software from the paper's tables and supplementary files (Rummagene). Names were converted to human gene symbols, whatever the organism studied; row order is not kept.

Genes (20): DBP, HSF1, KLF1, E2F1, ATF1, STAT1, NR1D1, BCL11A, AHR, AR, HMX1, NR1H2, EHF, FOXA1, HNF4A, ARNT, MYB, CIC, HOXA1, ATF6
Column: 1471-2105-15-83-S1.xls-TF_family_names-Unnamed_4
Caption: (Charles River Labs, Wilmington, MA) were housed in a temperature-controlled environment (25°C) with a **1**  Additional file 1This file includes all the information pertaining to this paper including gene names, raw expression data, binding sites, transcription factors and all relevant statistics  Click here for file

Genes (20): MYBL1, HLF, ARNT2, HOXA2, ELF1, NR1H3, NR3C1, STAT2, ATF6B, ARNT, BCL11B, HMX2, KLF12, HSF2, NR1D2, HBP1, ATF2, FOXA2, E2F2, HNF4G
Column: 1471-2105-15-83-S1.xls-TF_family_names-Unnamed_5

Genes (20): TEF, MYBL2, MECOM, BMAL1, HMGA1, E2F3, FOXA3, HSF4, HMX3, NR1I2, MAX, NR2C1, HOXA3, ATF3, NR3C2, NPAS4, KLF13, ELF2, RORA, STAT3
Column: 1471-2105-15-83-S1.xls-TF_family_names-Unnamed_6

Genes (19): FOXB1, BMAL2, MGA, HMGA2, HSFY1, SIM1, KLF15, STAT4, NR1I3, RORB, ELF3, NR2C2, HOXA4, ATF4, PRDM16, NKX2-1, E2F4, PGR, VBP1
Column: 1471-2105-15-83-S1.xls-TF_family_names-Unnamed_7

Genes (16): FOXB2, MLX, HOXA5, ATF5, ZNF521, NKX2-2, ELF4, E2F5, HSFY2, NR2E3, RARA, RORC, SIM2, KLF2, STAT5A, CLOCK
Column: 1471-2105-15-83-S1.xls-TF_family_names-Unnamed_8

Genes (13): EPAS1, NKX2-3, HOXA6, ATF6, E2F6, ELF5, NR2F1, RARB, FOXC1, MLXIPL, PINX1, KLF3, STAT5B
Column: 1471-2105-15-83-S1.xls-TF_family_names-Unnamed_9

Genes (13): NKX2-4, STAT6, E2F7, KLF4, NR2F2, ELK1, RARG, ATF6B, FOXC2, SOX1, MNT, HIF1A, HOXA7
Column: 1471-2105-15-83-S1.xls-TF_family_names-Unnamed_10

Genes (12): FOXD1, E2F8, RXRA, ELK3, NKX2-5, ATF7, NR2F6, HOXB1, KLF6, SOX10, MXI1, HIF3A
Column: 1471-2105-15-83-S1.xls-TF_family_names-Unnamed_11

Genes (12): NPAS1, KLF7, TFDP1, ELK4, SOX11, MYC, CREB1, ZNF83, NKX2-6, RXRB, HOXB2, FOXD2
Column: 1471-2105-15-83-S1.xls-TF_family_names-Unnamed_12

Genes (11): HOXB3, KLF8, NPAS2, CREB3, TFDP2, FOXD3, SOX12, RXRG, NKX2-8, ERF, MYCL
Column: 1471-2105-15-83-S1.xls-TF_family_names-Unnamed_13

Genes (9): SOX13, FOXD4, THRA, NKX3-1, HOXB4, KLF9, CREB3L1, TFDP3, ERG
Column: 1471-2105-15-83-S1.xls-TF_family_names-Unnamed_14

Genes (8): CREB3L2, HOXB5, SOX14, FOXD4L1, THRB, ETS1, NKX3-2, MYCN
Column: 1471-2105-15-83-S1.xls-TF_family_names-Unnamed_15

Genes (7): VDR, ETS2, SOX15, TCF4, HOXB6, CREB3L3, FOXD4L4
Column: 1471-2105-15-83-S1.xls-TF_family_names-Unnamed_16

Genes (6): TCFL5, ETV1, HOXB7, SOX17, CREB3L4, FOXE1
Column: 1471-2105-15-83-S1.xls-TF_family_names-Unnamed_17

Genes (6): SOX18, USF1, HOXB8, CREB5, ETV2, FOXE3
Column: 1471-2105-15-83-S1.xls-TF_family_names-Unnamed_18

Genes (6): CREBL2, USF2, HOXC4, FOXF1, SOX2, ETV3
Column: 1471-2105-15-83-S1.xls-TF_family_names-Unnamed_19

Genes (5): ETV4, SOX21, FOXF2, HOXC5, CREM
Column: 1471-2105-15-83-S1.xls-TF_family_names-Unnamed_20

Genes (5): HOXC6, ETV5, FOXG1, JUN, SOX3
Column: 1471-2105-15-83-S1.xls-TF_family_names-Unnamed_21

Genes (5): ETV6, SOX30, FOXI1, HOXC8, NFIL3
Column: 1471-2105-15-83-S1.xls-TF_family_names-Unnamed_22

Genes (5): HOXD1, SOX4, FOXJ1, XBP1, ETV7
Column: 1471-2105-15-83-S1.xls-TF_family_names-Unnamed_23

Genes (207): ABTB1, ABCC6, TOMM40L, WDHD1, UTP20, BMAL1, KCNA1, RPL31, MFSD6, RNF139, CHKA, GLS2, EML4, DPYS, PYGL, LPIN1, PRKCI, LPAR6, NRBF2, SLC45A3, SLC36A1, RPP21, HOMEZ, DGKA, SLC25A26, PYROXD2, BAZ1B, MAPK6, SLCO2A1, TJP3, NAGA, BHMT2, TMEM53, DAPK1, NUP37, RFC2, KLHL27, GCSH, PA2G4, FKBP8, SPRED1, CALD1, SLC67A1, CXCL12, PRMT1, PLEKHB1, GNAI3, DDX54, GNS, RNF111, LRIG3, PPTC7, CSGALNACT2, FOXN3, THNSL2, NUP58, PPCDC, PNKD, XPC, CTDSPL, ACBD4, AHDC1, ARHGAP24, ABAT, CBR4, PTGER3, ENSA, MMAA, CALM1, EIF3J, TRIM26, UBR4, SFPQ, ASNSD1, DHRS3, AHR, PPARGC1A, RPS6, HELLS, DDX3X, RBM24, AGMAT, RELL1, SAMD4A, KLC4, LMO7, CTSC, ZNRF1, INPP4B, COQ8A, HAAO, AGXT2, TSPAN6, CCP110, CSTF3, SLC25A36, PIGP, ACACB, BANP, PLXNB2, LINGO4, ADGRL1, LRP4, LRP11, SOCS2, ADIPOR2, STAT3, KIFC3, ANXA6, DENND2B, NFE2L2, AKAP8L, PTPRF, MRO, ACP2, DAGLB, TAF9, DPP3, CABP1, OAZ2, NR1I3, AADAC, COQ10A, XRCC1, NEO1, LZTS3, RNF34, TRIM2, MICAL2, AQP11, SELENBP1, NAA50, MYD88, CREM, YWHAH, CTH, COQ7, SEMA4G, UBD, CHUK, BTG1, LIAS, PTPRM, TNPO1, ATF6, SEC14L2, SLC17A4, ZFYVE21, CGN, CRP, MRPL49, RDX, AQP8, UBXN2A, KMO, EIF1, CD99L2, MYO9A, MRPL14, STX2, FAM76A, ATOX1, PBX1, CXCL16, ACOT13, CHEK1, AFP, GLDC, RPRM, BCLAF1, ARHGEF19, CAPN5, RFC5, ADD1, CTPS1, SGPL1, COQ10B, RCBTB2, TMEM218, HIBADH, MOB1A, LRRC20, GPR146, SLC39A8, KANK1, RARRES1, SGK2, TIMELESS, RFWD3, FKBP5, RAD50, LRP5, NIPSNAP1, MAGOH, ATP2B2, TMCO6, SLK, CDT1, LRPAP1, EI24, MRPS14, PHLDB2, ACOX3, PPP1CC, MSRB2, NEK9, KLF9
Column: 1471-2105-15-83-S1.xls-pro_info-TFBSs_on_620_promoters_of_234_genes_with_promoter_information

Genes (134): DAPK1, CRP, ABTB1, SAMD4A, PYROXD2, AKAP8L, CSTF3, MAGOH, TAF9, ATF6, ACACB, TRIM2, LMO7, PBX1, TJP3, YWHAH, ARHGAP24, AADAC, NAGA, MYO9A, AHR, ATOX1, PTPRM, ABAT, NEK9, SLC36A1, EIF1, TMEM53, RFC5, BAZ1B, CBR4, CTDSPL, MICAL2, HAAO, KIFC3, DDX3X, HIBADH, CABP1, FKBP5, GNS, MFSD6, ENSA, SPRED1, SLC39A8, SFPQ, AGMAT, SLK, HELLS, BHMT2, AQP11, CHKA, CALD1, DPYS, TRIM26, FAM76A, LRIG3, ZFYVE21, RPS6, CTSC, INPP4B, PIGP, PYGL, SLC25A26, COQ10A, GLDC, CAPN5, RCBTB2, TSPAN6, GLS2, MMAA, KLC4, RELL1, ASNSD1, CDT1, SLCO2A1, AFP, MRPS14, LPIN1, PLXNB2, MSRB2, NR1I3, XPC, RPP21, NFE2L2, MRPL49, XRCC1, LRPAP1, SGPL1, KLHL27, RFC2, AHDC1, DAGLB, FKBP8, STAT3, PPCDC, MYD88, EIF3J, ANXA6, SOCS2, PPARGC1A, MRO, PRMT1, WDHD1, ARHGEF19, NRBF2, RARRES1, ABCC6, NUP37, CXCL16, BANP, ADIPOR2, GNAI3, COQ10B, FOXN3, UTP20, SLC67A1, ACP2, LRRC20, NUP58, PPTC7, LIAS, ADD1, MAPK6, RDX, ADGRL1, CGN, BMAL1, THNSL2, SEMA4G, RFWD3, PTGER3, PA2G4, DGKA, RAD50
Column: 1471-2105-15-83-S1.xls-orth_pro_info-TFBSs_on_442_promoters_of_134_genes_with_orthologous_promoter_information

Paper: PMC3987685
